Paper: PMC9255983
Gene lists read by software from the paper's tables and supplementary files (Rummagene). Names were converted to human gene symbols, whatever the organism studied; row order is not kept.

Column: elife-77898-supp4.xlsx-Supplementary_File4-DMR_Name
Caption: 42 were novel DMRs detected by nanopore and confirmed using WGBS data (Figure 2C, **Supplementary file 4**)  Detected differentially methylated regions (DMRs) using nanopore sequencing across 12 lymphoblastoid cell lines (LCLs) that mapped to reported DMRs or confirmed in whole-genome bisulfite sequencing (WGBS) data
Genes (62): ANKRD2, BMP8A, C4orf50, CDH17, CFAP161, CHD7, CPLANE1, DDA1, DIRAS3, EXD3, FAM50B, FGF12, GET1, GJA3, GNAS, GRB10, HTR5A, IGF1R, IGF2R, INPP5F, JAKMIP1, L3MBTL1, LHX6, LMTK1, MAGEL2, MEST, MOBP, NAP1L5, NDN, NME5, NPAS3, OPCML, PARP11, PEG10, PEG3, PLAGL1, PRMT2, PTCHD3, PTGDR, RB1, RBMXL2, RIMBP3, RYR1, SACK1H, SLC5A1, SNRPN, SNU13, SNURF, SPTLC1, SVOPL, SYCE1, TMEM232, TMOD1, TRAPPC9, TRPC3, UBAC2, UCKL1, WDR27, ZDBF2, ZNF331, ZNF597, ZNF714

Column: elife-77898-supp7.xlsx-Sheet1-Gene_ID
Caption: imprinted genes, we assembled a list of 259 imprinted genes identified in previous studies (**Supplementary file 7**)  List of the known imprinted genes
Genes (165): ADAM23, ADAMTSL5, ADNP2, ADTRP, AMPD3, ANO1, ATP10A, BLCAP, BMP8A, C17orf107, CALCR, CCDC71L, CDKN1C, CEP41, CHRNE, CHTF18, CMKLR2, CMTM1, CPA4, CPA5, CRYBG1, CST1, CTNNB1, CTSZ, CYSLTR2, DBNL, DDA1, DDC, DEFB124, DGCR6, DGCR6L, DHFR, DIO3, DIRAS3, DLGAP2, DLK1, DLX5, DNAAF5, DNMT1, DSCAM, EHHADH, EIF1, ERAP2, ERLIN2, ESR2, FAM50B, FANCC, FRG1, GDAP1L1, GET1, GLIS3, GNAS, GNG7, GRB10, HECW1, HM13, HNF1A, IGF1R, IGF2, IGF2BP3, IGF2R, INPP5F, INS, INTS4, ITPK1, KCNK9, KCNQ1, KIF25, KLF14, L3MBTL1, LIN28B, LPAR6, LRRTM1, MAGEL2, MAGI2, MCTS2, MEST, MKRN3, MYO1D, MYOM2, NAA60, NAP1L5, NAPRT, NDN, NECAB3, NEK10, NELFCD, NLRP2, NNAT, NPAP1, NTM, NUDT12, NXPE3, OSBPL5, PABPC4, PARD6G, PAX8, PEG10, PEG3, PER3, PHACTR2, PHLDA2, PID1, PLAGL1, PMF1, PPP1R9A, PRMT2, PRSS21, PTCHD3, PXDC1, RASGRF1, RB1, RBP5, RCBTB2, RHOBTB3, RTL1, SCARA5, SGCE, SGK2, SLC22A2, SLC22A23, SLC22A3, SLC46A2, SLC67A1, SLC6A12, SMOC1, SNRPN, SNU13, SNURF, SPMAP2L, ST8SIA1, SYCE1, TCTA, TFPI2, TIPARP, TP53, TP73, TRAPPC9, UBE3A, UGT2B4, UTS2, WDR27, WIF1, WT1, ZC3H12C, ZDBF2, ZFAT, ZFP90, ZIM2, ZNF135, ZNF154, ZNF217, ZNF264, ZNF331, ZNF396, ZNF431, ZNF595, ZNF597, ZNF613, ZNF665, ZNF677, ZNF714, ZNF761, ZNF813, ZNF835

Column: elife-77898-supp7.xlsx-Sheet1-Gene_name
Caption: imprinted genes, we assembled a list of 259 imprinted genes identified in previous studies (**Supplementary file 7**)  List of the known imprinted genes
Genes (167): ACTL10, ADAM23, ADAMTSL5, ADNP2, ADTRP, AMPD3, ANO1, ATP10A, BLCAP, BMP8A, C17orf107, CALCR, CCDC71L, CDKN1C, CEP41, CHRNE, CHTF18, CMKLR2, CMTM1, CPA4, CPA5, CRYBG1, CST1, CTNNB1, CTSZ, CYSLTR2, DBNL, DDA1, DDC, DEFB124, DGCR6, DGCR6L, DHFR, DIO3, DIRAS3, DLGAP2, DLK1, DLX5, DNAAF5, DNMT1, DSCAM, EHHADH, EIF1, ERAP2, ERLIN2, ESR2, FAM50B, FANCC, FRG1, GDAP1L1, GET1, GLIS3, GNAS, GNG7, GRB10, HECW1, HERC3, HM13, HNF1A, IGF1R, IGF2, IGF2BP3, IGF2R, INPP5F, INS, INTS4, ITPK1, KCNK9, KCNQ1, KIF25, KLF14, L3MBTL1, LIN28B, LPAR6, LRRTM1, MAGEL2, MAGI2, MCTS2, MEST, MKRN3, MYO1D, MYOM2, NAA60, NAP1L5, NAPRT, NDN, NECAB3, NEK10, NELFCD, NLRP2, NNAT, NPAP1, NTM, NUDT12, NXPE3, OSBPL5, PABPC4, PARD6G, PAX8, PEG10, PEG3, PER3, PHACTR2, PHLDA2, PID1, PLAGL1, PMF1, PPP1R9A, PRMT2, PRSS21, PTCHD3, PXDC1, RASGRF1, RB1, RBP5, RCBTB2, RHOBTB3, RTL1, SCARA5, SGCE, SGK2, SLC22A2, SLC22A23, SLC22A3, SLC46A2, SLC67A1, SLC6A12, SMOC1, SNRPN, SNU13, SNURF, SPMAP2L, ST8SIA1, SYCE1, TCTA, TFPI2, TIPARP, TP53, TP73, TRAPPC9, UBE3A, UGT2B4, UTS2, WDR27, WIF1, WT1, ZC3H12C, ZDBF2, ZFAT, ZFP90, ZIM2, ZNF135, ZNF154, ZNF217, ZNF264, ZNF331, ZNF396, ZNF431, ZNF595, ZNF597, ZNF613, ZNF665, ZNF677, ZNF714, ZNF761, ZNF813, ZNF835

Column: elife-77898-supp6.xlsx-Ref-Alt_count-DMR_Name
Caption: binomial <0.05 with at least 80% of the reads on one allele (Figure 4a; **Supplementary file 6**)  The allelic read counts of H3K4me3 chromatin immunoprecipitation sequencing (ChIP-seq) for each heterozygous single-nucleotide variant (SNV) at the detected differentially methylated regions (DMRs) in six lymphoblastoid cell line (LCL) samples
Genes (34): BMP8A, CHD7, DDA1, DIRAS3, EXD3, FAM50B, FGF12, GET1, GJA3, GNAS, GRB10, IGF1R, IGF2R, LMTK1, MEST, NAP1L5, NME5, PARP11, PEG10, PEG3, PLAGL1, RB1, RYR1, SNRPN, SNU13, SNURF, SPTLC1, TMOD1, TRAPPC9, WDR27, ZDBF2, ZNF331, ZNF597, ZNF714

Column: elife-77898-supp6.xlsx-Pat-Mat_count-DMR_Name
Genes (24): DDA1, DIRAS3, EXD3, FAM50B, FGF12, GET1, GJA3, GNAS, LMTK1, MEST, NAP1L5, PARP11, PEG10, PEG3, PLAGL1, RB1, SNU13, SNURF, TMOD1, TRAPPC9, WDR27, ZDBF2, ZNF331, ZNF597

Column: elife-77898.nxml--DMR_name
Caption: previously unreported DMRs, the WGBS data supported 42 of the novel DMRs (Figure 2, **Table 1**)  Forty-two detected imprinted differentially methylated regions (DMRs) from nanopore data and confirmed using whole-genome bisulfite sequencing (WGBS) data.DMRs are named after the nearest gene (EnsemblGene 103 GRCh38.p13)AC024940.1DDA1ACTL10;NECAB3SYCE1FAM83HOPCMLYBX2P1NALCN-AS1PTGDRAATKMIR7-3HGAC007391.3C4orf50CPLANE1SPTLC1BMP8ALPAR6;RB1ZNF714BTBD7P1ANKRD2GJA3RANBP20PNFE2L3P1AL096828.3SLC5A1TMEM232NME5AC092634.8CDRT15P6TMOD1LHX6MIR6085PAX8;PAX8-AS1ZDBF2SNHG14AC092296.3RIMBP3RNU6-293PPARP11UBAC2CFAP161MIR4456
Genes (23): ANKRD2, BMP8A, C4orf50, CFAP161, CPLANE1, DDA1, GJA3, LHX6, LMTK1, NME5, OPCML, PARP11, PTGDR, RIMBP3, SACK1H, SLC5A1, SPTLC1, SYCE1, TMEM232, TMOD1, UBAC2, ZDBF2, ZNF714
